Paper: PMC9841719
Gene lists read by software from the paper's tables and supplementary files (Rummagene). Names were converted to human gene symbols, whatever the organism studied; row order is not kept.

Column: 12859_2022_Article_5104.nxml--DATASET2
Caption: each regularizer (EN and iTwiner) the top fifty genes selected in each dataset (Table **6**)  List of genes ranked by the number of times that were selected by regularized LR methods used. Genes colored in underline and bold represent DEGs found up- and down-regulate in PM tissues, respectivelyDATASET1PF4RPL6P9LINC01871CD8BXRCC6P2SFRP5SOHLH2SLITRK1MIR1295ATRAV41TSTNCOA4P2BANK1ITM2AMGST1LGR6RNU6-1266PDUOXA1LINC02866FAM187AMYADMHSPD1P7PYCARD-AS1CASQ1IFNGRNVU1-19SMAD4BEND4LINC00668MIR6816MPZL2BIKMPDU1CDKL2RAC1P3WIPF3C1DP5DSC2LINC01398LTARNA5SP74TTC30ALINC02734MIR6776MIR7107SIT1ENO1-AS1ITGA6AXIN2FABP5
Genes (38): MAP6, AIRE, KIF5C, GBP4, CXCL11, FMN2, CMPK2, NCAM1, CAMK2B, EGFR, CCDC158, NLRP2, ADGRV1, MX1, TTLL6, RUNDC3A, SCN3A, USH2A, STXBP5L, CDHR3, IDO1, SHISA2, SYT16, MUC16, VWA5B2, WIPF3, NELL2, PEG3, PTPRN, TPH1, CPLX2, SORCS2, LRP4, CHGA, CYP3A7, RIMS2, MAP2, RET

Column: 12859_2022_Article_5104.nxml--DATASET3
Genes (42): ACTG2, TNNT2, SLFN12L, CD8B, HLA-DRB5, THEMIS, IFI44L, SLCO1B1, NELL2, ABCA12, ASB4, HTR1D, FBXO39, CD7, ITGAE, CXCL11, MGP, CRYAB, DES, TIGIT, PLAAT4, DTHD1, FABP3, MYL9, IDO1, CD8A, GZMH, SLC38A11, APOL1, ORM1, OSR2, GBP4, CALB1, WARS1, CNN1, AIM2, H2BC12L, SPOCK2, CX3CL1, KLK7, TNNC2, LGR6

Column: 12859_2022_Article_5104.nxml--Unnamed_0
Genes (10): LGR6, IDO1, NELL2, GBP4, APOL1, CD8A, CXCL11, WIPF3, CD8B, LRP4

Column: 12859_2022_Article_5104.nxml--EN
Genes (29): CDKL2, SOHLH2, MPZL2, AXIN2, SLITRK1, LTA, SFRP5, BANK1, DUOXA1, LGR6, FAM187A, CD8B, BIK, MGST1, ITM2A, MPDU1, WIPF3, IFT70A, TST, IFNG, BEND4, CASQ1, FABP5, DSC2, PF4, MYADM, ITGA6, SIT1, SMAD4
